Paper: PMC4733878
Gene lists read by software from the paper's tables and supplementary files (Rummagene). Names were converted to human gene symbols, whatever the organism studied; row order is not kept.

Column: v1.xml-Table_2-Unnamed_3
Genes (20): SPON2 ACYP2 HABP4 LDB3 NALF1 HOXA2 CDKL2 MOB2 MOGAT3 CSMD2 CAPZA1 BRSK1 RPH3AL ZHX2 TXN2 MINK1 CNTNAP5 CACNA1B KLC1 FMNL1
